Paper: PMC9444767
Source: Rummagene, which extracts columns of genes from supplementary tables. Genes are given as human symbols even where the study used another organism, and not in the table's order.

Column: main.nxml--Measurement
Caption: were different in each group at both time points (p < 0.001). Table 3, **Table 4**  Estimated means obtained with a linear mixed model for the sniff test in the three study groups, at the second time point of assessmentSBPSP1SP2SP3SP4SP5
Genes (5): SP2 SP3 SP5 SP4 SP1
